Gene lists read by software from the paper's tables and supplementary files (Rummagene). Names were converted to human gene symbols, whatever the organism studied; row order is not kept.

Genes (8): ATP2A1 CPNE7 PHF19 PPFIA4 SFXN3 SLC25A27 VEGFA ZGLP1
Column: jgo-14-03-1320.pdf-3-SEZ6L2

Paper: PMC10331739
